Gene lists read by software from the paper's tables and supplementary files (Rummagene). Names were converted to human gene symbols, whatever the organism studied; row order is not kept.

Genes (7): BNIP2, EIF4G3, GRPEL1, OLFML3, PPARGC1B, RFTN1, TACR3
Column: v1.xml-Table_4-Unnamed_2

Genes (7): AIRE, BNIP2, GRPEL1, LITAF, LRP1B, PPARGC1B, TACR3
Column: v1.xml-Table_4-Unnamed_6

Genes (14): ACTB, ARHGEF37, EIF1, EPCAM, EZR, GAPDH, GRPEL1, HMGXB3, HPRT1, LIMCH1, OPTN, SGTA, SLC26A2, TIGD6
Column: 13027_2026_815_MOESM4_ESM.xlsx-Table_S1-Unnamed_6

Genes (22): ATF7IP2, BMPR1B, CHD5, DOCK1, EPHA5, FGF13, FNBP1L, GOLGA4, HPSE2, KALRN, LINGO2, LTA4H, PLEKHG1, PTPRG, PTPRN2, RBFOX1, RXRA, SGCZ, SIPA1L2, TENM4, TP53BP1, VAPB
Column: 13027_2026_815_MOESM4_ESM.xlsx-Table_S6-Genes

Genes (1131): A2M, ABCA4, ABCB4, ABCB6, ABCC1, ABCD3, ABCF1, ABCG1, ABCG2, ABCG5, ABHD14A, ABL1, ABRAXAS1, ACAN, ACOT7, ACP6, ACTN4, ACTRT1, ACY1, ADAM29, ADAT1, ADCY6, ADGRB3, ADGRG2, ADI1, ADIPOR1, ADM, ADM5, ADORA1, ADPRH, AEN, AFG1L, AGBL3, AGPAT5, AGTRAP, AHDC1, AHR, AHSG, AIFM2, AKAP8, AKT1S1, ALDH4A1, ALPL, ALS2CL, AMOT, AMPD3, ANG, ANGPT2, ANGPTL8, ANK2, ANKRD33B, ANKRD44, ANKRD55, ANKRD63, ANKS1B, ANKZF1, ANP32A, ANXA11, AP1M2, AP2A1, AP2S1, APAF1, APCDD1L, APLF, APTX, ARF3, ARFGEF3, ARFIP1, ARGLU1, ARHGAP29, ARHGAP31, ARHGAP35, ARID4B, ARRB2, ARRDC3, ART3, ASF1A, ASIC4, ATF5, ATF7IP2, ATG4D, ATG9A, ATP10B, ATP13A3, ATP1B2, ATXN10, AUH, B3GALT4, B4GALT4, BACE1, BCAR3, BCL2L12, BCL9, BDNF, BHLHE41, BICD1, BLACAT1, BMF, BMP3, BMP4, BMP7, BMPR1B, BPGM, BRD3, BUB1B, C17orf107, C17orf75, C18orf63, C19orf84, C1D, C1GALT1C1L, C1QTNF2, C1orf167, C22orf39, C2orf66, C6orf89, C8orf88, CACNB3, CADPS, CALD1, CALHM2, CAMK1D, CAMTA2, CAND2, CAPN12, CAPN6, CAPRIN2, CAPS2, CARMIL1, CASQ2, CAST, CATSPER2, CAV3, CCDC116, CCDC122, CCDC138, CCDC14, CCDC150, CCDC158, CCDC159, CCDC171, CCDC174, CCDC179, CCDC192, CCDC3, CCDC34, CCER2, CCNE2, CCNJL, CCR2, CCT5, CD101, CD300LG, CD33, CD68, CD80, CDC37, CDC42EP4, CDC42SE2, CDH17, CDK17, CDK18, CDK5R1, CDKN2D, CDON, CEACAM18, CEP15, CEP162, CEP164, CEP20, CEP43, CEP78, CFAP58, CFAP97D1, CFDP1, CHD3, CHD5, CHIT1, CHPF, CHRDL1, CHRNA7, CHRNE, CHST1, CHST5, CHSY1, CIMAP1C, CITED1, CKMT1A, CLDN20, CLDND1, CLDND2, CLIC6, CLIP2, CLTCL1, CLVS2, CMBL, CNDP1, CNNM1, CNOT2, CNPPD1, CNRIP1, CNTNAP4, COL11A2, COL26A1, COL2A1, COL5A1, COL9A3, COMMD9, CORO2B, CPHXL, CPNE5, CPOX, CPQ, CPSF4L, CPT1C, CRCT1, CRIPTO, CRIPTO3, CRNN, CROT, CRYBG1, CRYGS, CSPG4, CSTF2T, CT83, CTCFL, CTNNA2, CTU1, CTU2, CUTA, CXCL16, CYB5A, CYB5D1, CYB5R1, CYB5R4, CYBA, CYP2A6, CYP4F12, CYP7A1, DACT3, DAXX, DCDC1, DCHS1, DCPS, DCTN6, DCX, DDN, DDX23, DDX25, DEPP1, DES, DGCR2, DGKG, DHH, DHX8, DIAPH2, DIPK1C, DIRAS2, DISC1, DISP3, DLG1, DLGAP1, DMD, DNAAF10, DNAH2, DNAJA1, DNAJB11, DNAJB2, DNAJC25, DNM2, DNPEP, DNTTIP2, DOCK1, DOCK10, DOCK5, DOCK6, DOLK, DPH1, DPY19L4, DRAM1, DRAXIN, DRC2, DSCAML1, DTNA, DUSP3, DUSP7, DUXB, DYNC2I2, DYNC2LI1, EBF4, ECE1, ECH1, ECPAS, ECT2, EDAR, EDDM3A, EFNB2, EFNB3, EGLN3, EIF2AK4, EIF3K, EIF4A1, EIF4G3, EIPR1, ELAVL3, ELF1, ELK3, ELK4, ELL2, ELL3, ELMO1, EMB, EMP2, ENDOG, ENDOU, ENO3, EPB41L3, EPHA5, EPHA7, EPOR, ERCC6L, ESPN, ESRP1, ESS2, ETAA1, ETFB, ETV4, EVX1, EXOSC2, EYA3, F2RL2, F3, FABP6, FAM184A, FAM194C, FAM240A, FAM246C, FAM43A, FAM47E, FAM76A, FARS2, FBLN1, FBXO2, FBXO22, FBXO44, FBXO48, FBXO6, FETUB, FEZF2, FGD2, FGD5, FGF13, FGR, FHDC1, FHL5, FIBCD1, FIP1L1, FKBP11, FKRP, FLG, FNBP1L, FOXI2, FOXO1, FOXO3, FOXRED1, FSIP1, FSTL5, FUT9, FUZ, FXR2, FYN, GABARAPL2, GABBR1, GABRB3, GALNT11, GALNTL6, GAS2, GCLM, GDNF, GGACT, GJA8, GJE1, GLB1L, GLI3, GLIPR1, GLTPD2, GMPPA, GNG10, GNG8, GNL1, GNPTAB, GOLGA4, GOLPH3, GOT1, GP1BA, GPAM, GPAT3, GPR15, GPR153, GPR176, GPR62, GRIP2, GRM4, GRPEL1, GSC2, GTF2H5, GTF2I, GTF3C3, H3-5, HAPLN3, HCN1, HDAC7, HDAC8, HECW2, HEG1, HELQ, HES2, HGF, HIC1, HINT1, HIRA, HK1, HLA-A, HMGA1, HNRNPL, HOXA1, HOXA10, HOXA2, HPS1, HPSE2, HRG, HS3ST2, HS3ST4, HSD17B8, HTATIP2, HTR6, HYPK, IAPP, ICMT, IDH3B, IFFO2, IFI6, IFT22, IGLON5, IKBIP, IL12A, IL17C, IL4I1, IL6ST, ILF3, ILK, IMP3, INCA1, INHA, INTS8, IPO8, IQCF1, IQCJ, IQGAP2, IQSEC1, IRF3, ISG20, ITGA1, ITGA9, ITGB5, KALRN, KANK2, KARS1, KBTBD6, KBTBD7, KCNE4, KCNK16, KCNQ3, KDM6B, KEAP1, KIF1C, KIF26B, KIF6, KIFC1, KIRREL3, KLF4, KLF6, KLHL12, KLK10, KLRG1, KMT2D, KRI1, KRR1, KRT4, KYAT1, LACC1, LAMC3, LCE3C, LDLR, LDLRAD3, LEMD1, LEPROTL1, LGALS4, LGR4, LHFPL1, LIM2, LIN7C, LINGO2, LMBR1L, LMCD1, LNX1, LOXL4, LRFN2, LRPPRC, LRRC2, LRRC20, LRRC4, LRRC69, LRRC8A, LRRN2, LRRTM4, LSG1, LSM6, LTA4H, LTF, LYRM4, LYRM7, LYVE1, M6PR, MACROH2A2, MAD2L2, MAGI1, MAGI2, MALRD1, MAN1A1, MAN1A2, MAP10, MAP1A, MAP3K15, MAP4K1, MAPK1, MARCHF1, MARCHF6, MAS1L, MBNL1, MBOAT4, MCM9, MCPH1, MCTP2, MDM4, MED11, MED25, MELTF, MEOX1, MFAP1, MFGE8, MICOS10, MINK1, MLLT3, MME, MOCS2, MOG, MON2, MPDU1, MPP2, MRAP2, MRGBP, MRPL17, MRPL40, MRPS12, MRPS18C, MRPS31, MTCH1, MTHFD1L, MTMR12, MTRF1, MUC13, MUCL1, MVD, MYBPH, MYL10, MYO1D, MYO9A, MYOG, MYRFL, NAA16, NAA38, NAF1, NBL1, NBPF3, NCBP2, NCEH1, NCOR2, NDST4, NDUFAF6, NECAB1, NECTIN3, NEFL, NELL1, NEURL1, NEUROD4, NEUROG3, NFASC, NFIL3, NFKBIB, NHLH2, NKG7, NKX2-3, NMBR, NOL4, NOL9, NOMO3, NOP56, NOSIP, NOVA1, NOX3, NOX5, NPAS3, NPEPL1, NPFFR1, NPHP4, NPS, NPY1R, NR2E3, NRG4, NRP2, NSMAF, NTM, NTNG1, NTSR1, NUAK2, NUDT3, NUP188, NUP37, NUP54, NUP62, NUTM2E, NXPH1, OBSL1, ODAD3, OGFR, OR10A2, OR10C1, OR10H2, OR11A1, OR1L3, OR2AG1, OR2D3, OR2H1, OR5AK2, OR5C1, OR5K2, OR6S1, OR9G1, OR9K2, OSBPL11, OSBPL6, OSR1, OTUD3, OTUD6B, OVCA2, OXTR, PAK3, PAK6, PARD3B, PARP3, PARPBP, PARVB, PAX7, PBOV1, PCBP4, PCCA, PCDH11X, PCK1, PCSK1, PCSK6, PDCD11, PDCL, PDE11A, PDE3A, PDE4A, PDHA1, PDHA2, PDIA3, PDP1, PDZD2, PELI2, PERP, PFDN6, PFN1, PGAP1, PGLYRP2, PHC1, PHF1, PHYHD1, PI16, PIEZO1, PIEZO2, PIGZ, PIM1, PIN4, PIP4P2, PIRT, PKD2, PKDCC, PKN3, PLA2G2A, PLAC9, PLCH1, PLD2, PLEK, PLEKHG1, PLEKHG5, PLEKHH2, PLPPR2, PLXDC2, PNKP, PNO1, PNPLA3, POC1A, POGLUT1, POLR1H, POLR2A, PPA1, PPARG, PPFIA2, PPFIA4, PPIL1, PPIL2, PPIP5K1, PPM1F, PPM1H, PPM1K, PPP1R11, PPP1R8, PPP3R1, PRAG1, PRDM11, PRDM12, PRKAG1, PRKAG2, PRKCSH, PRKD2, PRKG1, PRKG2, PRMT1, PRMT3, PRMT6, PRODH, PRR12, PRR3, PRR5L, PRRG2, PRSS50, PSAPL1, PSAT1, PSMB6, PSMD11, PSMD7, PTEN, PTGIR, PTGR1, PTGR3, PTOV1, PTPRG, PTPRN, PTPRN2, PTPRR, PTTG1, PYROXD2, PZP, QRFP, QRSL1, QTRT1, R3HCC1L, RAB38, RAB3D, RABGAP1, RAD18, RAD23B, RAE1, RAG1, RAN, RANBP2, RAPGEF3, RAPGEF5, RARB, RASAL3, RASSF4, RASSF8, RBFOX1, RBM34, RBM38, RBM45, RC3H2, REELD1, RESF1, RESP18, RETREG2, REV3L, RGCC, RGL2, RGL3, RHBDL3, RHEBL1, RIMBP2, RIMBP3C, RIMKLB, RING1, RINL, RIPPLY2, RNASE1, RNASE11, RNASE12, RNASE2, RNASE6, RNASET2, RND1, RNF141, RNF150, RNF166, RNF167, RNF186, RNF207, RNF39, RNLS, ROPN1, ROPN1L, RPA1, RPA2, RPAP3, RPL22, RPL29, RPL32, RPP21, RPS10-NUDT3, RPS18, RPS4X, RPS6KA2, RPUSD4, RRAS, RRP8, RRP9, RSPH1, RTKN2, RTL4, RTN4IP1, RTN4RL1, RTP3, RUNDC3B, RUNX1, RXRA, RXRB, RYR1, RYR3, S1PR5, SAMM50, SAR1A, SARAF, SARS2, SAT2, SBF2, SCAF1, SCARB1, SCARB2, SCFD2, SCHIP1, SCNN1G, SDC2, SDCBP, SDF2L1, SDK2, SELENOS, SEMA3A, SENP3, SENP5, SERAC1, SERF2, SERINC4, SET, SFTPD, SGCD, SGCG, SGCZ, SH3BP4, SH3GLB2, SH3PXD2A, SH3RF3, SHBG, SHISA9, SHISAL1, SHOC1, SHROOM3, SIGLEC10, SIGLEC11, SIGLEC12, SIGLEC7, SIPA1L2, SIRAL1, SIRT2, SLC10A7, SLC12A2, SLC12A8, SLC1A5, SLC22A15, SLC24A2, SLC25A1, SLC25A11, SLC25A15, SLC25A3, SLC35F3, SLC37A1, SLC39A7, SLC44A2, SLC48A1, SLC52A1, SLC60A1, SLC60A2, SLC6A14, SLCO1A2, SLCO4A1, SLIT2, SLIT3, SLU7, SMG6, SMIM21, SMIM29, SMIM40, SMPDL3B, SMU1, SMYD4, SNAI3, SND1, SNRPA1, SNRPB, SNUPN, SNX33, SNX4, SNX9, SORCS2, SORCS3, SOST, SOX15, SPAG7, SPATA16, SPC24, SPEG, SPESP1, SPO11, SPOUT1, SPP1, SPTAN1, SRP14, SRPRA, SSPN, SSUH2, ST3GAL6, ST6GALNAC5, STBD1, STEAP1B, STK16, STRC, STRIT1, STRN4, STX12, STX16, STX2, SUPV3L1, SV2B, SV2C, SVIP, SWSAP1, SYN2, SYNGAP1, SYNJ2, TACR2, TAF10, TAPBP, TAS1R2, TBC1D13, TBC1D17, TBC1D9, TBCCD1, TCFL5, TDRD3, TEKT5, TENM2, TENM4, TERF2IP, TESPA1, TEX47, TFB1M, TFF1, TGM3, THBS1, THBS2, THEMIS2, THSD4, THSD7B, TIAM2, TIGD4, TIMMDC1, TIMP4, TIRAP, TKTL2, TM4SF5, TMA16, TMC2, TMCC2, TMCO4, TMEM106C, TMEM132D, TMEM154, TMEM167A, TMEM170A, TMEM183A, TMEM198, TMEM200C, TMEM205, TMEM215, TMEM231, TMEM238L, TMEM254, TMEM39A, TMEM44, TMEM67, TMEM72, TMEM88, TMIE, TMPO, TMPRSS11E, TMPRSS3, TMTC4, TNFRSF25, TNFSF12, TOMM20, TOP3B, TOX, TP53, TP53BP1, TP53I11, TP53INP1, TPP1, TRAF3IP2, TRAF6, TRAPPC12, TRDN, TRIM31, TRIM39, TRIM45, TRPM3, TSHZ1, TSKS, TSNAX, TSPAN11, TSPAN15, TSPAN16, TSPAN18, TSSK2, TTF2, TUBA1B, TUBA4A, TYSND1, UBASH3A, UBD, UBE2E3, UBE2L3, UBE2Q2, UBXN2B, UFD1, UFL1, UGT2B15, UMODL1, UMPS, UNC5C, UPK1B, UQCRFS1, USP31, VANGL1, VAPB, VDR, VMO1, VPREB1, VPS52, VSIG10L, VSIG10L2, VTA1, VTCN1, WASHC3, WBP4, WDR27, WDR46, WDR5, WDR70, WDR76, WIZ, WNT1, WNT7B, WRAP53, WSCD1, WWC1, WWOX, XKR8, XRCC4, YDJC, YPEL1, ZBED8, ZBTB14, ZBTB20, ZBTB22, ZBTB6, ZBTB9, ZC3H18, ZDHHC12, ZER1, ZFAND2B, ZFHX3, ZFP3, ZFP57, ZFPM1, ZIC3, ZMYND15, ZNF148, ZNF207, ZNF215, ZNF22, ZNF232, ZNF343, ZNF365, ZNF407, ZNF469, ZNF483, ZNF516, ZNF653, ZNF804B, ZP4
Column: 13027_2026_815_MOESM4_ESM.xlsx-Table_S7-Never_vs_ever_infected

Genes (1288): AARSD1, ABCA7, ABCA9, ABCB5, ABLIM3, ABT1, ACAD8, ACADVL, ACAT1, ACAT2, ACKR3, ACOT12, ACOT8, ACTMAP, ACTN4, ACTR8, ADAD1, ADAM10, ADAM12, ADAM20, ADAMTS16, ADAMTS17, ADAMTS20, ADCY2, ADGB, ADGRA2, ADGRB2, ADGRG1, ADGRL2, ADH4, ADI1, ADIPOR1, ADORA1, AFAP1L1, AGL, AGMO, AHCTF1, AIRE, AK3, ALCAM, ALDH1A2, ALDH1L1, ALG11, ALLC, ALOX12, ANGPTL6, ANGPTL7, ANKDD1A, ANKH, ANKK1, ANKMY1, ANKRD12, ANKRD37, AP3M1, AP4B1, APBB1, APOA1, APOH, APOLD1, AQP12A, AQP9, ARAP2, ARFIP2, ARG2, ARGFX, ARHGAP10, ARHGAP45, ARHGEF37, ARHGEF40, ARL15, ARMC3, ARMC9, ARMH1, ARVCF, ASB2, ASCL5, ASGR1, ASPM, ASTN2, ATF4, ATG2B, ATG4B, ATM, ATN1, ATOH1, ATOX1, ATP11A, ATP11B, ATP1B1, ATP5F1D, ATP6V1C1, ATP6V1C2, ATP6V1E1, ATP6V1E2, ATP7B, ATXN3, B3GALT1, B3GALT4, B3GLCT, B3GNT5, B3GNT7, BAALC, BACC1, BBS9, BCAP29, BCL2L13, BCL2L15, BCL6B, BDKRB1, BEST4, BID, BLTP1, BLZF1, BNIP2, BOC, BPHL, BPIFC, BRCA1, BRD10, BRD2, BSG, BTBD19, BTN1A1, BTNL2, BUD13, C10orf67, C11orf65, C11orf71, C12orf57, C13orf42, C14orf132, C15orf62, C16orf78, C19orf33, C1QTNF9, C1R, C1S, C22orf15, C22orf42, C2CD4C, C2orf72, C5orf22, C6orf132, C6orf15, C6orf58, C7orf25, C8orf90, C9orf153, CABIN1, CACNA1D, CACNA1I, CACNA1S, CACNA2D1, CACNA2D3, CADM4, CADPS, CALB1, CAMK2G, CAMTA1, CAPN10, CARD8, CASP2, CASR, CASZ1, CATSPERB, CATSPERG, CAVIN4, CBARP, CBLB, CBLL1, CBLN1, CCDC102A, CCDC110, CCDC112, CCDC126, CCDC14, CCDC169, CCDC181, CCDC190, CCDC197, CCDC198, CCDC200, CCDC25, CCDC3, CCDC70, CCDC85A, CCHCR1, CCND3, CD177, CD200R1, CD52, CD86, CDC34, CDC37L1, CDH10, CDKN2AIP, CDSN, CDX2, CECR2, CELF2, CENPS-CORT, CEP112, CEP85, CERS3, CETN1, CFAP184, CFAP410, CFAP96, CFHR2, CHAC1, CHCHD1, CHCHD10, CHD8, CHDH, CHI3L1, CHIC2, CHIT1, CHRNA2, CHRNA7, CIAPIN1, CIBAR2, CILP, CIMAP1D, CIMIP3, CIMIP5, CIRBP, CITED4, CKMT2, CLCN1, CLDN22, CLEC10A, CLPX, CLSTN3, CLU, CLUL1, CLVS2, CNGA2, CNST, COG5, COL11A2, COL14A1, COL16A1, COL4A1, COL5A3, COLEC11, COLEC12, COMMD9, COMT, COQ8B, COQ9, CORT, COX10, COX16, COXFA4, CPPED1, CPSF2, CRB1, CRIPT, CRYBG2, CSMD1, CSMD3, CSRP1, CTDNEP1, CTNND2, CTSA, CUL5, CUTA, CYB5R1, CYB5R4, CYFIP1, CYP2A6, CYTH2, D2HGDH, DAPK1, DAXX, DAZAP1, DAZL, DBH, DBNDD1, DCBLD1, DCHS1, DCLK1, DCLRE1B, DCTD, DCUN1D1, DDOST, DDR1, DDR2, DDT, DDX24, DDX47, DECR1, DEF8, DENND4A, DEPTOR, DERL3, DFFA, DGCR8, DGKD, DHDDS, DHRS12, DHRS7B, DHX30, DHX32, DIAPH2, DIP2C, DISP3, DLG4, DLL4, DMAC1, DMD, DNAH11, DNAJC17, DNAJC18, DNHD1, DNMT1, DNMT3L, DNTTIP1, DOCK1, DOCK9, DOK4, DOK6, DOK7, DPH3, DPP8, DPPA5, DPY19L1, DRC4, DRC7, DRD2, DROSHA, DSC1, DTX3L, DTYMK, DUS4L, DUSP28, DVL2, DYNC1I1, DYNLT4, E2F7, EAF2, ECE1, ECRG4, ECSCR, EDA2R, EEA1, EFNA2, EGLN2, EIF2B3, EIF3G, EIF3K, EIF4E, EIF4G3, EIPR1, ELAVL2, EMG1, EMP3, ENO2, ENOPH1, ENOSF1, ENTHD1, ENTPD4, EPHA1, EPHX2, EQTN, ERCC6L2, ERICH3, ERLIN2, ERMP1, ERN1, ERO1B, ERP44, ESCO2, ETHE1, ETS1, F13B, FAM124A, FAM131B, FAM13A, FAM163B, FAM170A, FAM174C, FAM181A, FAM221A, FAM234B, FAM240C, FAM241A, FAM3B, FAM81A, FAM9C, FANCA, FANK1, FAT2, FATE1, FBLN5, FBXL12, FBXL7, FBXO11, FBXO21, FBXO40, FBXO5, FBXW11, FBXW8, FGF22, FGL1, FIGN, FKBP15, FLRT3, FLT3, FMO1, FOXB1, FOXB2, FOXR2, FPGT, FREM2, FRMPD4, FRRS1, FST, FSTL3, FZD6, G6PC1, GABARAP, GABRB1, GABRE, GABRG3, GAL3ST2, GALNT15, GALR1, GAMT, GAS1, GATD3, GCHFR, GCNT3, GDNF, GGN, GLB1L2, GLCCI1, GLIS3, GLRX5, GNA14, GNB1L, GOLGB1, GOLM1, GOPC, GP1BB, GPC1, GPHN, GPR137B, GPR20, GPR35, GPR55, GPRC5A, GPX4, GRIA3, GRID2, GRIN2D, GRIP2, GRPEL1, GRWD1, GSC, GSE1, GSG1, GSTA1, GSTK1, GSTT1, GSX1, GSX2, GTF2A2, GTF2E1, GTF2H4, GTPBP8, GUCA1A, GUCA1B, GYPC, GZMM, H2BC10, H4C8, HACD2, HACD3, HCLS1, HCN2, HCRTR1, HDAC9, HEBP1, HECW1, HEG1, HEPH, HERC3, HEY1, HGD, HGFAC, HIPK1, HJURP, HLA-A, HLA-DPA1, HLA-DRA, HMGN2, HMGN4, HMGXB3, HNRNPC, HNRNPD, HP1BP3, HPX, HRK, HSD17B4, HSD17B7, HSD17B8, HSPB3, HSPBAP1, HSPH1, HTR2B, ICA1, ICAM2, ICE1, ICOSLG, IFI27, IFI35, IFT74, IGF2R, IGFN1, IGSF22, IGSF9B, IL13, IL17RB, IL2, IL4, IL7, ILDR1, ILK, INAVA, ING2, ING5, INO80, INTS14, INVS, IQCB1, IRAK4, IRF1, IRGC, IRS2, IRX1, IRX2, ISCA1, ISM1, ITGB5, ITM2C, ITPKC, JAM3, JARID2, KATNB1, KAZN, KBTBD13, KCNF1, KCNJ12, KCNJ14, KCNJ16, KCNJ3, KCNK6, KCNQ4, KCNQ5, KDELR1, KHDC1, KIAA0232, KIAA0408, KIF17, KIF1A, KIF21A, KIF21B, KIF2C, KIFC1, KIFC3, KL, KLF15, KLF9, KLHL12, KNL1, KPNA1, L3MBTL3, LAD1, LAMP3, LDLRAD3, LIG1, LIN28A, LIN7A, LIPC, LITAF, LMO1, LMTK3, LORICRIN, LOXL2, LPCAT3, LRMDA, LRP1B, LRP2BP, LRPAP1, LRRC19, LRRC23, LRRC3, LRRC53, LRRIQ3, LURAP1L, LYAR, LYPD3, LYSMD4, LYZL1, MACROD2, MADCAM1, MAGEA4, MAP2K3, MAP3K20, MAP4, MAP4K1, MAP4K3, MARCHF1, MARCHF11, MARCHF4, MAS1, MASP1, MATR3, MBNL1, MBP, MC1R, MCCC1, MCF2L2, MCM10, ME1, MECOM, MEF2A, MEGF11, MEOX2, MEP1B, METAP1, METTL3, MGAT3, MIA, MICA, MICAL3, MICB, MIDN, MIEF1, MIER2, MIF, MINDY2, MIURF, MKI67, MKRN2, MLANA, MMP11, MOB3B, MPDZ, MRGPRX1, MRLN, MROH2A, MROH5, MRPL17, MRPL18, MRPL32, MRPS10, MS4A1, MSANTD3, MSL3B, MSR1, MSRB2, MSX1, MTCL1, MTCL3, MTFMT, MTOR, MTRF1L, MTSS1, MTUS1, MUC13, MUC21, MUCL3, MX1, MYBPH, MYC, MYCT1, MYF5, MYLK, MYLK4, MYOG, MZB1, N4BP2, NAA30, NAA35, NAALADL2, NAP1L5, NATD1, NAV1, NAV3, NBAS, NBN, NBR1, NCAM1, NCAPD3, NCK2, NCOA3, NCOR2, NDRG2, NDST2, NDUFB1, NDUFB4, NDUFB9, NDUFS4, NDUFS7, NDUFV2, NEK3, NEU4, NEURL2, NFYC, NGF, NHLRC3, NID1, NIPA1, NKX2-6, NLRP14, NME7, NMUR1, NNMT, NOAZFP, NOL10, NOS1, NOTCH4, NPAT, NPS, NPSR1, NPY, NPY1R, NQO2, NR3C2, NR4A3, NR5A2, NRXN3, NSG1, NUCLEOLIN, NUMBL, NUS1, NXPE2, ODAD1, OLFM1, OLFM2, OLFML3, OLIG3, OOEP, OPA1, OPRK1, OPRM1, OPTN, OR10A2, OR10AC1, OR2AG1, OR2D2, OR5AU1, OR6A2, OSGIN2, OTOP1, OTUB2, OTUD7A, OTULIN, OTULINL, OXNAD1, P2RY11, PAIP2, PALMD, PALS2, PAPPA, PARP14, PARP16, PARP9, PASD1, PAX5, PCCB, PCDH11X, PCIF1, PCM1, PCMTD1, PCSK6, PCYT1B, PDCD1, PDCD7, PDE6A, PDGFRA, PDGFRL, PDIA6, PDK3, PDLIM3, PDS5A, PDX1, PDZD2, PECAM1, PEF1, PEX14, PEX5, PFDN6, PFKL, PGGT1B, PGLYRP3, PHB2, PHF1, PHF14, PHF23, PHLDA3, PHLDB3, PHYH, PIGF, PIGY, PIN1, PINK1, PINLYP, PKD1L1, PKP1, PLA2G4C, PLAA, PLAU, PLAUR, PLD5, PLEKHG7, PLEKHO2, PLK3, PLPBP, PLPP2, PLPP6, PLTP, PNLDC1, POFUT4, POLQ, POLR1H, POLR2C, POLR2E, POLRMT, POU5F1, POU5F1B, PPAN, PPARG, PPARGC1B, PPFIA4, PPP1R11, PPP1R14D, PPP4R4, PRDM1, PRDM7, PRIMA1, PRKCA, PROB1, PROSER1, PRPS1L1, PRPS2, PRR29, PRR5L, PRR9, PRRG3, PRSS35, PRSS57, PRUNE2, PSMA2, PSMB8, PSMD1, PSMD8, PSORS1C1, PTCH1, PTCH2, PTF1A, PTGES3L, PTK2B, PTMA, PTP4A2, PTP4A3, PTPN1, PTPN22, PTPN5, PTPN6, PTPRE, PTPRG, PTPRQ, PTPRT, PUS7L, PWP2, PWWP3A, PXDNL, PYURF, RAB11A, RAB2B, RAB4B, RABIF, RABL3, RAD50, RAD51, RAD51B, RAF1, RAG1, RANBP6, RAPGEF4, RASGRF2, RASGRP4, RASL12, RBFOX1, RBM7, RBP5, RCL1, RDH11, RDH8, REXO2, RFLNA, RFPL2, RFTN1, RGL2, RGPD3, RGS12, RGS17, RGS4, RHOH, RHOQ, RHOV, RIC1, RIC3, RIMS3, RIN2, RIN3, RING1, RIPK1, RIPOR3, RIPPLY2, RMDN3, RMP64, RNASE7, RNASEH1, RNASEH2B, RNASEK, RND2, RNF125, RNF126, RNF138, RNF139, RNF150, RNF220, RNF39, RNFT2, RNGTT, RNPEPL1, ROCK2, ROPN1B, ROS1, RPGRIP1, RPL27, RPL37A, RPL39L, RPS15, RPS18, RPS19BP1, RPS6KA1, RPS7, RPS8, RRAGB, RRP8, RSBN1, RSL1D1, RTCB, RTL10, RTP1, RTP5, RTTN, RUNDC1, RWDD4, RXRB, RYR1, RYR2, S100A4, SALL2, SAMD3, SARDH, SASS6, SBNO2, SCARA3, SCCPDH, SCD5, SCML4, SCN4A, SEC24C, SEC63, SELENOK, SEMA5A, SEPHS1, SEPTIN5, SERP2, SERPINA4, SERPINB9, SFTA2, SH2D5, SH3BGRL3, SH3TC2, SHC2, SHFL, SIK3, SIL1, SLC12A8, SLC15A1, SLC15A2, SLC16A11, SLC16A9, SLC1A1, SLC22A4, SLC23A1, SLC24A1, SLC24A3, SLC24A4, SLC25A13, SLC25A18, SLC25A37, SLC26A2, SLC26A3, SLC28A3, SLC2A11, SLC31A1, SLC35A3, SLC35F4, SLC36A1, SLC39A2, SLC39A7, SLC41A3, SLC45A4, SLC46A2, SLC49A4, SLC51B, SLC5A1, SLC5A4, SLC66A3, SLC6A6, SLC71A1, SLC7A2, SLC8A1, SLC8A3, SLITRK2, SLTM, SMARCA2, SMARCAL1, SMARCB1, SMARCC1, SMG9, SMIM23, SMIM33, SMIM40, SMYD3, SNAP91, SNN, SNRPA, SNX13, SNX18, SNX21, SNX29, SNX30, SOBP, SOCS5, SOCS6, SOD2, SOHLH2, SORBS2, SORCS2, SOX2, SP4, SP8, SPACA7, SPARC, SPATA13, SPATA24, SPATA25, SPATA3, SPATA31D1, SPATA6L, SPG21, SPINT1, SPINT2, SPINT4, SPIRE2, SPMAP2, SPOCD1, SPOCK1, SPRED3, SPSB2, SPTLC3, SRRM5, SSBP2, ST18, ST6GAL1, ST6GAL2, STAG1, STARD13, STING1, STK11, STK24, STK31, STK33, STK39, STMN2, STOML3, STOX2, STX17, STX18, SULF2, SUPT16H, SUPT20HL1, SYK, SYNE1, SYNE3, SYNGAP1, SYNGR4, SYNJ2BP, SYT6, TACR3, TADA2B, TAF10, TAF8, TANGO2, TAP1, TAPBP, TARS3, TAS2R39, TAS2R41, TASP1, TATDN1, TBC1D14, TBX1, TBX3, TC2N, TCF19, TCF25, TCL1B, TCP1, TEK, TENM3, TESC, TEX10, TEX101, TEX2, TEX44, TFAP2B, TFB2M, THEMIS, THUMPD2, THYN1, TIGD6, TIMM10B, TINAGL1, TKTL2, TLE1, TLR7, TM2D3, TMA16, TMEFF1, TMEM106A, TMEM11, TMEM117, TMEM128, TMEM139, TMEM143, TMEM14A, TMEM150C, TMEM178A, TMEM183A, TMEM200A, TMEM247, TMEM253, TMEM272, TMEM53, TMEM86A, TMEM9, TMPRSS11E, TMPRSS2, TMSB4X, TNFSF18, TNNC2, TNNI1, TNNI3K, TNNT2, TNS3, TOX4, TPGS1, TPI1, TPK1, TPP1, TPPP2, TRAF6, TRAM2, TRAPPC10, TRAPPC11, TRAPPC12, TRAPPC8, TRDN, TRERF1, TRIM3, TRIM31, TRIM32, TRIM36, TRIM40, TRIO, TRIP11, TRPM2, TRPM3, TRPM8, TRPS1, TSBP1, TSC22D1, TSEN2, TSLIG3C, TTC12, TUBB3, TUBGCP3, TUBGCP5, TUSC3, TUT7, TWF1, TXNDC11, TXNRD2, TYMS, TYRP1, UBAP1L, UBE2C, UBIAD1, UBL5, UBXN11, UCMA, UFSP2, UGT1A6, UGT2A1, UGT2A3, UGT2B15, URAD, USP40, USP5, USP51, UTP14C, UXS1, VARS2, VAT1, VAV2, VCL, VIP, VPS13A, VPS18, VPS26B, VPS52, VPS9D1, VTI1B, WDFY2, WDR46, WDR70, WFDC10A, WRNIP1, WSCD1, WTAP, WWC2, XPNPEP1, XRCC1, XRCC5, YIF1B, ZBTB16, ZBTB22, ZBTB41, ZBTB49, ZBTB9, ZC3H7A, ZCCHC7, ZCCHC9, ZFP37, ZFYVE19, ZFYVE26, ZMYND11, ZNF114, ZNF141, ZNF214, ZNF219, ZNF276, ZNF322, ZNF326, ZNF335, ZNF423, ZNF428, ZNF595, ZNF664-RFLNA, ZNF683, ZNF703, ZNF718, ZNF883, ZPR1, ZSWIM1, ZSWIM8, ZSWIM9, ZYX
Column: 13027_2026_815_MOESM4_ESM.xlsx-Table_S7-Cleared_vs_persistent

Paper: PMC13700139 (part 1 of 2)
